Paper: PMC9122410
Source: Rummagene, which extracts columns of genes from supplementary tables. Genes are given as human symbols even where the study used another organism, and not in the table's order.

Column: VMS3-8-1276-s002.xlsx-Table_S1-Table_S1_List_of_primers_used_in_the_experiment
Caption: China manufacturer. Primers required for the experiments were designed using Primer 5 software (Table **S1**)  SUPPORTING INFORMATION  Click here for additional data file
Genes (16): ADAM9, TNNI3, TNFAIP6, EIF4EBP1, SLC27A2, PPIA, LDLR, RRM2, PDE1C, MGARP, BIRC5, GTSE1, LMNB1, COBLL1, AMIGO2, CYP11A1

Column: VMS3-8-1276-s002.xlsx-Table_S4-Unnamed_10
Caption: China manufacturer. Primers required for the experiments were designed using Primer 5 software (Table **S1**)  SUPPORTING INFORMATION  Click here for additional data file
Genes (2431): EPB41L5, DUSP4, TGIF1, PPP1R1A, NEXMIF, TMEM69, UNC80, SNCAIP, HEXB, TANC1, TANGO6, LMNB1, PGP, SLC17A5, POU5F1, DNAJC8, SLCO2B1, KRT222, EMC1, IRAG1, SAMM50, MBNL3, ARHGAP4, SEC24C, FAM111B, CPPED1, PDCL3, ARID3B, TMEM168, MINPP1, HNRNPH2, EMC8, COPS5, KCNQ3, FANCL, PRKAG3, RPS12, SEPHS2, TNS2, MYDGF, AGBL5, SHD, SNRPE, MSRA, PSMD10, CLPTM1L, BLOC1S1, SLC41A1, PRPS1, THADA, TES, SPTSSA, HMMR, WDR89, CRISPLD1, PRKAR2B, MPP1, CECR2, RNF144B, NDRG2, PPP1R15B, IREB2, GEMIN2, BPNT1, KIAA0408, CUL3, AXL, S100A11, HSD17B4, CLPB, SLC8A2, FKBP9, RBMX, PSMB3, LRRN4, ADAMTS3, TMEM140, DYNLRB1, TMEM150B, HEBP1, GAS1, ABHD11, PSTPIP1, ALYREF, XPO6, CANX, BPNT2, LDLR, ABCB1, PLA2G4A, SH2D4A, TUBB, DKK3, DOCK11, PIGC, CPVL, LRRC3, GAS2L3, IGBP1, CEP152, SF3B6, COPZ2, OBSCN, EIF6, TXN, YRDC, SACK1D, SLC25A27, YEATS4, RPL36A, ELOC, TLE6, ENTPD6, ANP32A, WDHD1, SLC38A8, PDZRN4, CNOT3, CHM, SLAIN2, E2F4, TCP1, ZWINT, NAP1L4, TXNDC17, CDKN3, POP1, SOD3, ACP5, AURKA, PA2G4, RHOBTB1, GFM2, ZP3, LPGAT1, PGRMC2, HPGD, B4GALT6, NUSAP1, FOXE3, SPTB, CXCL9, SLC9B2, DCBLD1, SLC27A4, PPP1R2, THUMPD1, SF3B5, APEX1, SUGCT, ACYP1, RAB40C, GET3, OGN, PPWD1, MRPL20, CCDC59, MEX3C, TMEM9B, NUP43, DNTT, SCP2, RRAGB, CEP20, PROX2, POU2F3, DAZAP2, POLR2G, MTSS2, FOXO4, PKD2L1, SIVA1, MTURN, PRND, HFM1, GSK3B, SLC22A3, MTHFD2, NSMCE2, TBC1D2B, SUCLA2, STK26, ARCN1, CLEC2D, PLS3, KRABD3, ZNF277, ACTA2, PTHLH, AAAS, MINDY2, ARHGEF4, PNLDC1, IDH3G, CHST8, NOTCH1, KPTN, LRR1, TBCA, CDH19, PCYT2, GALNT5, MFAP1, GTPBP1, RPE, APOLD1, ANXA6, GHITM, UBE2Z, SLC2A13, MRPL54, FAF2, KLHDC1, NOBOX, SSB, PTMA, ZW10, NEK9, ROR1, LMNTD2, TLL1, GLCCI1, OC90, PPEF2, EXOC3, NR0B2, HNRNPA2B1, PTPRF, TIMM9, PARK7, BSG, ACADS, ATAD5, SLC71A1, PFDN2, PSMB1, VAPA, GTF3C6, PRELID3B, POLR3B, BCL6, NEDD8, DUSP3, FCER1G, FGFR3, CHADL, POLR1F, THAP12, PSMB2, FICD, PACSIN3, SYP, PCMTD2, PEDS1, KPNA4, NSUN4, BNIP3L, GPX8, POLE2, PURA, HEY2, B4GAT1, PPP1CA, ARPC2, CDH4, UPK1B, CISD2, CDIPT, CTDSP2, NCOA7, HARS1, HK2, SH2D6, GAB1, RPS16, TP53, GDI2, HMGCS1, OTOGL, CIB1, SDAD1, NDUFB10, SNRNP25, TMEM185B, TBCB, SPCS3, DNAJA3, SEMA3C, RAP2C, CHP1, TMED10, KPNA3, KLF2, PRR36, OXSR1, DPYS, TUBD1, DLX5, NSUN3, ADSS2, ST8SIA5, CCDC88A, FBL, GLOD4, CYGB, SIX4, RPS14, RGS7, USP18, ALK, TMEM126B, CCT2, ADAT2, NUDT11, RBPMS2, NDUFA7, CRIPT, KIF18A, CCNB3, PIR, BRMS1L, MTMR9, SS18L1, CDC6, NAA38, PFDN1, PLEKHA2, DCHS2, NUP85, ALKBH5, DDIAS, FBXO5, ARHGEF19, THSD4, FN1, SHROOM1, WAPL, P3H4, CCR3, PPARD, MIS12, MSRB1, ABCB6, RHOD, TNFRSF19, BEX2, PTPN14, NOP10, HNRNPAB, DDX23, LTBP4, SNRPF, LMBRD2, OPCML, DPYSL4, MID1, TMEM101, TRIP13, OSTF1, BDH1, CCT8, RPTOR, PSMG2, SMARCA5, LUM, IL1R2, DDX10, TIMM8B, CSDE1, CHUK, BCKDHB, DDIT4, CHMP4B, PDZK1, ARFGAP3, CILP, HLTF, CDC42SE2, RPH3AL, CCDC57, PSMA6, SOCS4, FBN2, HELLS, CALCOCO1, LARP6, KPNB1, PLA2G1B, DIABLO, SKP1, MAGEF1, MRPS11, PAG1, E2F8, USP14, SLC22A2, MCM5, SLC39A1, ZNF507, DDOST, FIGNL1, HDAC2, NOCT, SOAT1, PTPMT1, PDE1C, FKBP3, COMMD2, STK32B, PPME1, PEX13, PANK1, IDH2, ZNF75D, PTPN4, GPX1, ETNPPL, TTN, SIGLEC11, TWF1, ACKR3, ETFDH, TMEM86A, FEN1, JMJD8, FNDC4, RALGPS1, PCOLCE2, MIS18BP1, DNA2, ITIH5, TGFBR1, PPIB, TRAPPC3, EIF2B1, GYS1, KIF11, DHFR, MANF, HADHA, ISOC1, SEC11C, ARFIP1, ACOT8, CYP17A1, PTTG1, PSMC3IP, CUL5, CASP3, MTERF2, RMI2, KNTC1, BZW1, TBC1D31, DRC9, ABCD1, FAM184A, CCDC167, MDH2, MRPS31, GPT, NLGN3, UTP20, ARHGAP18, ZAR1, FNTB, PPIL1, TMEM65, VCAN, GNAI3, DNASE1L1, CHSY1, AAMDC, MRPS10, GFER, PSMD1, CPD, FSTL1, LIN7C, ZNF189, RANBP6, USP31, GRIP2, UBA6, PCLAF, GPR63, EHD1, RGS9BP, EML6, RFT1, NAA10, SLC18A2, RUBCN, IDS, GET1, FGL1, SNRNP40, RRP15, CCDC42, ASF1B, SOCS2, RSU1, AASDHPPT, BCL2L11, LEO1, CLTB, MAL2, AURKB, PTCD2, EFCAB5, S100A14, CENPF, ELOVL5, CXCL10, TMOD4, TEX15, SLC7A6, TDRD10, TMEM52B, HAT1, SLC35A3, ATP5PB, ATP6V1H, ACADVL, PDILT, LMLN, FRMD1, MNAT1, TTL, KCNE1, L2HGDH, TKTL1, ARAP2, CDC5L, SMAP2, ZFPM1, CENPI, RGS17, IRF2BP2, SLC26A2, RPS6, SPAG7, KBTBD8, KITLG, SERTAD3, EPHA7, KLHL20, ETV1, RCBTB1, KIF4A, PITX1, MYO18B, SNX24, ABI1, CNTNAP4, PPP2R1B, TM9SF1, TMEM97, ARHGEF9, CCKBR, STAB1, PSMC2, COL24A1, SPCS2, ZFAND3, APTX, CCT6A, WBP1, PLAU, KDM7A, MGARP, RIN1, PPP2CA, PRMT6, SPAG1, STXBP2, ALDH16A1, CDK2AP2, SRXN1, RCN3, STRBP, MAP1LC3B, COPA, ILF2, TMEM167B, NR1H4, SF3B2, HSP90B1, RBM46, ROMO1, BAG5, SLC45A2, KCNF1, MRPL32, STBD1, WDR75, TOX, MAP3K5, DDX4, DIPK1A, DLAT, PCDH18, PRMT5, TMEM50B, TBCK, DIO3, NEDD4, FAM228A, GIGYF1, RBBP7, RUNX2, NUP37, PSMA5, PIWIL4, CLDND1, AGO4, MRPS33, RPA2, UBE2A, SYT11, ZFYVE27, PLAC8, SCCPDH, MAFB, PXYLP1, HSD11B2, SPATS1, RNF11, VPS36, GPR173, B3GALT6, ACO2, CCDC116, WASHC3, KRTCAP2, RAP1GAP2, RPA1, TSR2, MRPL48, NUS1, ADAMTS10, PPP1CB, TRIM37, MORC4, RSRC1, ZP4, USP1, LMAN1, GOLT1B, BANK1, DNAJB12, HAPLN3, C1QBP, ATP5F1B, SHB, MCM8, LUZP1, NIBAN1, RGMB, NDUFB2, BAIAP2, CNMD, RGN, MATR3, PSMA2, TKT, GTF2E2, ZGRF1, YBX1, MCM6, SP110, ARHGEF7, SUPT16H, CRB2, SC5D, ME1, PTPA, VPS8, NUDT21, HUS1, TAPT1, CERS2, CD19, PRELID3A, DGKI, PRIM1, KLHL9, GFM1, TRIM9, ARFGEF1, ATP5PD, EMP1, LARP4, MTOR, ALDH6A1, POC1A, NFE2L2, RRP12, NUP62, PDZD11, HSPA1A, TXN2, EIF1AX, COMMD7, ERCC3, PRMT3, SUMO1, DNAH6, BRIX1, CIP2A, PCDH11X, BLM, LIG1, MRPL43, RBX1, EIF5B, IMPDH1, NECAB3, ETFRF1, B3GNT7, RPN1, FAM162A, CEP85, ADGRF3, MYO5A, SLC31A1, BARD1, NMUR2, PSMB5, EIF5A, POLQ, POSTN, RAB18, CHSY3, MGAT4C, TLNRD1, IMP4, BTG1, TMEM184C, LYSMD3, UBE2E3, ADSS1, SLC39A13, WBP11, ACSM5, VGLL4, RPS19BP1, MEDAG, TOR2A, ELAVL1, INTS7, VAMP7, UGGT2, EIF1B, ENO2, ENDOV, KCNB2, DDX50, FSCN1, MYO15A, SLC35F2, CAPZB, SPOCK2, SLC52A3, SRRM5, ACHE, CACYBP, NDUFS1, VRTN, MLEC, MORF4L2, TRAM1, FGF14, SARAF, PIK3R3, CHCHD3, VPS54, DERL1, MYO16, MELK, MT-CYB, COL6A5, BLMH, IFT27, FAM169A, BNIP2, CNN2, ENO3, FAM89A, TMPRSS15, PIWIL2, NCAM1, CENPK, ELP4, STAT5B, TPGS1, SRP54, A2ML1, TRMT44, CRCP, QRICH2, RILPL1, BAD, TNRC18, CLEC1B, PSMD5, NECTIN1, DCAF16, CLCN5, AP3S1, MRPL50, RAB26, FKBP14, AGPAT5, ODF2L, PRSS23, CREB3L3, SEC23A, ANKRD46, NDUFB6, DOCK4, B3GALT2, CD63, CYB5A, ADAD1, DES, DPH3, CD320, GATC, STARD7, INCENP, ATP1B3, ACER3, FBN1, ANXA4, CPAP, VGF, COL3A1, TCAIM, LAMTOR5, PCK2, IER5, SMIM14, GARNL3, EGLN3, EAF1, CREB3L1, SAR1B, GNAI1, OXCT1, WARS1, LGALS3, SLC25A17, EMC4, ABCF3, FOXM1, ITGB8, NUP133, UPRT, VBP1, NGLY1, GINS4, VPS37A, KCTD19, PLXNC1, ADAT1, CTSF, PHGDH, MYLK4, WEE1, TSEN34, NEIL3, M6PR, ACE2, PHEX, SRSF1, GNG5, UBE2N, MTRF1, SRP72, NELL2, TFF2, HINT2, RPL27, RNF5, FST, SLC25A33, KIFC1, PTRHD1, TMEM167A, MXRA5, ATP10D, ABAT, CLNS1A, EIF4EBP1, MRPL57, CDK6, NOA1, ATP1B1, RALA, NUP35, ALDOA, MUSK, COL11A2, DAD1, GCNT2, YKT6, TRIM7, UGCG, GADD45G, CAT, ANAPC10, PHKG1, RHBDL2, SKIC3, NACC1, FKBP11, RSAD2, TACR3, CAPN6, SYNC, TCF19, PIGS, TCEA2, NDUFB7, TMIE, CPOX, TXNDC12, MAD2L1, TMEM116, FEM1A, TNNI3, SDR42E1, CEMIP, MAK16, PYCR3, CMBL, GTF2H1, PLXNA4, PDHA1, PCSK1, CAPZA1, L3MBTL1, BRCA1, KASH5, CDKN2D, MCM2, ZSWIM4, NRBP1, ZEB1, PLEKHM1, PIEZO2, KCNA4, CLSPN, S100A16, BBC3, MNS1, MYO6, PEF1, PLOD3, GRAP, TSPAN12, XKR5, SPRY3, ADAMTS14, XRCC2, EEF1AKMT2, MOSPD1, ENOPH1, DHCR7, SNX3, NANS, NDUFV2, CCNT1, CCL21, SNRPB2, RERGL, KIF13A, PCCB, PLRG1, GRIA1, SRP19, UGDH, ZNF311, POLD3, RASD1, MXI1, HMGCR, HSPA13, CEP78, FH, CLK4, UBE2Q2, SLC16A1, UBE2C, TPM3, PHB1, GTF2A1, TENM1, GALM, DHX36, HSF2, B9D2, AMIGO1, CPNE5, MRPS24, PDCL, PPP2R2C, NADK2, MON2, RFWD3, KHDRBS1, SMARCE1, SDHC, KALRN, SLC6A5, COL15A1, RELN, WFS1, FARSB, WDR1, NFYA, FOXA3, ANKRD16, MTFP1, AK6, UBE2L3, TXNL1, HSPA2, KDELR2, RRP36, PRKAR2A, POLR3A, SPRN, NUTF2, LBH, S100A10, PGM2, SLC47A2, PWP1, ALPL, JADE3, CLIC4, CARD11, ALPK1, LEPROT, SSTR2, DYNLT2, BMF, SKA1, BAG2, SNX2, PLSCR1, SEC13, PSME2, MAGEH1, STK11IP, ITGB3, NDUFA11, CLIC2, KIF21B, HIGD2A, KLHL42, GNPDA2, ANXA1, PSPH, CCT7, PLAC1, ACTL7B, INTS8, SBSPON, DCAF7, SERP1, TEX30, EIF3L, HSPG2, NAA15, DEPDC1B, ATP5MF, RTN4, COL20A1, GPX2, CDCA7, RELT, KCNK2, KIF17, WDR46, RAB11FIP4, FNBP1L, INHBA, ACAN, CACNA1S, ATP6V1B2, DPP3, VNN2, PSMC3, EBP, TAGLN2, ANGPTL5, BET1, CKMT1A, FAM151A, TMED7, ATP6V0A2, ABCA6, BTNL9, PAPSS2, GMPS, SLC12A2, TMEM45A, DCAF10, HCN4, RARS2, NR3C2, MRPL1, NUP50, MED12L, CHAF1B, LARP7, COMMD8, FAM161B, ENTREP1, AK4, P2RY14, PSMD2, UBE2B, MLLT3, FAM78A, COPS2, GDF9, CHCHD4, MAPK8IP1, CNOT12, PPTC7, DAP3, ENPP4, CNRIP1, MYL10, MTFR2, PDHX, SACK1A, STX7, TMSB4X, NOP16, PURB, TMEM263, HAPLN4, SOX9, PSD, BRI3BP, NRCAM, MEOX1, TYMS, SYT3, C1GALT1C1, CFAP20, PMEPA1, DOCK7, PLCXD3, EPHA10, OBI1, SIK1, RHNO1, CAPZA2, PPIA, TRIP11, SLC25A4, TSR1, ERI2, WDR70, GUSB, CHCHD10, CAMK2N1, RTKN2, MT-ND4, PRDX3, OSTM1, ATP2A3, TTC39B, DNAJC22, PSMB7, CFDP1, GEMIN5, FKTN, TMEM88, CD47, ATP2B3, PNP, ATP5F1A, DNLZ, PABPC1, CIAO2A, ZNHIT6, POP4, KTI12, FLNC, KLHL14, ADRA1D, SHCBP1, S100A1, ANAPC16, NRXN1, CCDC34, GOT1, COTL1, TREX2, RDM1, KDM1A, KNL1, ART4, TAFA4, CDC37, XPC, MTPN, RAB11A, GMFB, HPDL, DEGS1, SLCO2A1, HECW2, RNF19A, HSDL2, ECE2, GAS2L1, GABRG1, PRPF38A, NAA20, ZNF711, MPV17L2, DLX4, ZC3H14, ATG16L2, GEN1, TRAP1, STRAP, CDC25C, RHOF, REXO2, PIGH, WWC2, TECR, PFKP, PDIA3, PLAG1, TUBB6, URI1, TMEM41A, BRCA2, SPTLC2, PLXNA1, RYR2, MESD, SKP2, NSMCE3, GLRX2, CNN1, RNF7, MGAT4B, GCA, PSMC1, TRIAP1, MYBL1, NDUFS2, TPR, GORASP2, SUB1, FABP3, KERA, ABCF2, IRS2, ALDH2, ATP6V1E1, NLN, CTDSPL2, KLHL3, SAMD11, DYNLT2B, LIN54, POFUT3, UBA2, HTRA1, PFKL, SIGMAR1, BCAT2, SMIM17, DDX25, WDR73, NUDT1, RNF128, CADM2, FJX1, APH1B, TXNDC9, RBFOX2, NECAB2, KCNAB1, DEPDC1, LDOC1, CCT5, HSD17B10, DNAJB9, NACA, NEK2, SUMO2, METTL24, PLB1, SLC7A8, TSPAN7, PHTF1, ELOB, FAM151B, ARSB, MSANTD1, ZBTB4, VWA8, MLF1, NDUFA8, PJA2, BET1L, MTMR6, CDK4, USP27X, ATP5MC1, BEND5, SRPX2, ENPP3, RECQL4, PRR15L, ATP2A2, EDEM2, SRP14, ZMPSTE24, NDUFB4, RARS1, CENPE, CLPTM1, GTSE1, SNRPC, SELENOS, EEF1E1, COXFA4L2, IPO7, MAGOH, TTC39A, TRAPPC10, ITGBL1, TMEM33, KPNA6, RNLS, PLTP, ERP44, VAMP3, CNTNAP2, AMACR, FBP1, NDUFAF2, STARD4, DBF4B, PSMD7, SLC25A13, RNASE13, MAF, RPS6KA2, ARL6IP6, TM9SF2, RBM24, EXOSC3, TOR1A, PCNA, KIF2C, FMR1NB, ATOH8, RNF141, MYOM1, TMCC3, CER1, FAM221B, SHISAL1, MTHFD1, BRPF1, JPH2, TMEM109, ADGRL1, PLSCR5, SERBP1, USP15, PHTF2, DNMT1, CATSPER2, TMEM186, ENDOD1, HDAC7, ORMDL2, NOX4, SSR3, PPT1, ADK, ADAM17, API5, TUFT1, MRPL27, H3-3B, MRPS35, SLC25A24, SUOX, PLA2G4D, TTC9C, COL6A3, NDUFB8, LLGL2, PIN4, POLA1, PSAT1, NPAT, MARS2, RBM7, AHDC1, DLD, CENPW, SGPP1, TPST1, BLTP3B, TPGS2, IGFBP1, MYH10, MASTL, KIF2A, CDH12, CTNNB1, FBXO48, ATG12, RO60, RBM23, PRC1, DRAP1, CA11, IPO8, ADAMTS20, SCNN1B, BMP2K, RTN4RL1, HHIPL1, CERS1, PRRG3, MAPK8IP3, AKAP4, BCCIP, IFT80, MCL1, COPG1, PDE4B, HAS1, PSMB6, NCK1, POLA2, SAP18, LRAT, NPY1R, KTN1, OTUD4, NTRK2, ASH2L, SNU13, GPI, PCYT1A, TP53RK, ARMCX2, NCAPG, TMEM161A, EXOSC6, NTHL1, ELOVL4, RRS1, SORD, CYP1A1, HSD11B1, POLR1B, ADAMTS15, TMTC3, UBL3, CKAP4, CWC27, KCNN1, HECW1, ABT1, CENPL, ABHD3, ARL15, SPARC, FAM193B, QSOX2, NINJ1, FAM8A1, SLC25A12, MANBAL, HSPA8, GRIP1, ATP6V0B, TIGAR, ERMP1, NDUFS3, SLC9A2, AARS1, FANCC, LLPH, CMSS1, CCNE1, SSC5D, FCER2, MAMLD1, BPHL, SMIM13, IER3IP1, ALS2, NDUFB9, TAPBP, ZCCHC12, NDUFB11, POLR3G, SLC30A1, CDC50A, DKC1, LNPK, APOO, ABHD2, DNAH10, PIMREG, ERLEC1, ELP3, ADAMTS19, RTF2, NDUFA5, CS, NEBL, CKB, CCT3, ZBTB41, DPM3, PARPBP, TOMM70, DIRAS2, MED9, ZC3H15, CD164, CEBPG, MASP1, FUCA1, MT-ND4L, IFT43, ZNF484, ODAD3, NAP1L5, CRB1, NOL11, DTL, CSTF2, ZNF605, PUS7, BICD1, GINS3, NSL1, HMGN5, METAP2, SBK1, SUCLG2, PCBP1, HPX, MYH7B, ESCO2, ARL6IP1, HRC, RSPO2, PTGES, MGAT2, POLD1, CTDNEP1, USP25, NDUFC2, DPP10, CHD1L, MN1, UBE2F, IL13RA2, SNRPD2, CRIPTO, SHQ1, DBI, KRT28, GDF10, RPS15, MOGS, ATP6V1F, EPS15, CPT2, SYCP1, LIG3, FAM110B, EFTUD2, KCNH1, TRMT10C, CDCA2, TOP3B, PHAX, SH2D5, GRIN2B, TMBIM6, SP7, PSMD8, PSMC4, OGDHL, LYPD5, SUMF2, SFRP4, POLR2A, SSR2, CDC45, SSNA1, FBXO8, LXN, CLEC19A, LAMC1, TNFSF13, ACAT1, RAB6B, OMD, EMC6, EARS2, PCDH19, ZNF169, NABP1, DUSP8, HMBS, CCDC91, TRMT6, DUSP7, RNF40, PSMC6, ERCC6L, EREG, VPS35, GTSF1, ANKRD13C, TCP11L2, SNRPG, YIPF7, SPIN4, GDAP2, SLC39A9, NQO1, SLC33A1, KCNE4, KIF24, RPLP2, MGST3, RBM3, CYRIA, TCN2, POFUT1, MIS18A, AFG2A, TK1, ENO1, RAC1, ATP5F1C, AJAP1, KYAT1, TCEAL8, PIK3R1, FAM117A, KIRREL3, EMC7, AIFM3, ANK3, SSBP1, EIF2S1, RTL1, ATP5PO, ZFX, TRHDE, CNIH1, KLHL15, KLF16, EIF1, DDX27, GFRA3, RABGEF1, MAN1A2, GRWD1, SBDS, GLUD1, SPTBN5, CPSF3, CCDC126, SPC25, CAB39L, HAUS3, GUCA1B, GLDN, PHF10, ARL4D, KCNJ5, SPR, DNAJB11, IFT22, INHBE, IHH, RUVBL2, ABCA1, NUBP1, GRIA4, RPS18, PRELID1, SLC16A3, GNB4, TPX2, MDFIC, ULK1, CRYZ, ICMT, NCAPD3, NFYC, FIGLA, TPST2, ATP6V1C1, DCDC2, ADAM10, GANC, LRRC8C, DUSP26, GLO1, ARHGDIB, SGIP1, SERF2, HSBP1, PCDH17, SLC27A2, ADAM15, NHP2, RELL1, TLR1, RP2, ARHGAP36, TXNIP, BBS1, SLITRK3, LHFPL2, CCDC160, SCN2B, GSTZ1, GPD1L, FBXO2, SAE1, NPM2, ECHS1, PAQR9, GPIHBP1, ZNF568, DYNC2I2, FAR2, ACTG1, MMUT, SEMA3A, NUF2, STIL, MYCL, FBXO32, TRMT112, KDM4A, NDUFA10, CACNA1E, SYT6, SIGLEC1, OIP5, CHODL, KIF21A, HAUS2, PSMC5, RPP25, DNAJB1, DNPH1, POLR3E, PLA2G4B, DNAJC11, BGN, DOK4, RBBP8, GPR39, RBBP4, S100A2, SAR1A, DNAJC1, SLC25A35, KANK3, RBL1, SCN5A, XTBD1, LAMTOR2, PSMA3, ATF1, PSMG1, NDC1, BTBD19, LEPROTL1, SNRPD1, SDF2, SMAD3, TDG, FAM168B, DUSP22, YIPF3, RPS26, RNGTT, RGS7BP, GTF2H5, ZBTB21, CCDC43, NOL10, REM2, MT-ATP6, COL22A1, WNK3, VMA22, GABARAP, ATXN7L3B, DLGAP5, GATA6, HMGN2, MRPS34, PSMA1, SRP68, TRIB2, PRRC2B, PLPP7, MAGOHB, MGST1, RAVER2, DDX21, RPS27L, TTK, DACT1, EDC3, SPDL1, RAD9A, OSTC, AATF, ADAM9, CORIN, EMC3, FECH, ATP11B, CHMP2B, TMEM38A, TMEM254, TIMP4, PMM1, CLSTN2, KCNQ5, ATF6B, METTL15, FAM174B, COL8A1, URM1, PM20D2, TPM2, AP1M2, RBM18, CDR2L, WDR82, GRAMD1A, ORC1, E2F7, EXT1, CALR, PDE1B, THOC3, RBM28, UFL1, SLC38A3, SOHLH1, TCTA, HNRNPA3, RALY, GPBAR1, FARP2, KIF1C, CALY, VDAC2, EGLN2, IDH3B, SEC22B, HECTD2, HADH, CITED1, WDR33, CLDND2, AVPI1, PSMA4, RAD54B, REEP5, PDLIM5, IBSP, COPS9, STX5, SEC61A1, CCDC127, MRPS21, POLR3H, SLC25A38, NDUFS4, TIMM17A, MPP4, LONP2, CCDC69, PABIR2, FADS3, DESI1, NDUFA3, PDXDC1, SUCLG1, PARVB, PTBP3, CXCL12, KDELR3, TBCEL, G6PD, DPYSL3, TDRD15, POLR2F, JAGN1, EIF3K, PHACTR3, TMEM115, UBE2S, SQOR, GCSH, FNDC3B, DYNC2LI1, PIGK, ATP1A1, UBIAD1, PHPT1, LRRC59, DPYD, VEZT, RASSF10, GRID2IP, MUSTN1, KIF20A, CENPQ, APLP2, TLR6, SRI, CNEP1R1, ACSL5, TDRD1, LYRM2, FAHD1, ATG9B, PLCB3, CDCA8, MANEA, MAP2K3, SH3BGRL3, MCM3, COPS6, DPH6, BIRC5, ZDHHC1, RPS6KC1, ICAM5, RGS1, TOMM22, PRR13, GBE1, PEAR1, ARPP19, RRM2, BUB1B, CEBPB, HPS5, TMEM35B, ALKBH4, LCNL1, ORC5, ATP12A, DRAM2, MORN2, CKAP2L, TMEM131, YEATS2, RFK, NUP93, ELOF1, EIF2S2, EIF4A3, NXT1, DNASE1L3, SLC38A4, SYNCRIP, ATF6, CALCB, ABCB7, TAGLN, CNN3, UNC13C, PACSIN1, HEATR3, TRPM3, PDIA5, FRMPD4, KIF23, CDK2, SNRPB, FTL, ZNF599, GALNT14, PRICKLE3, OPA3, RASA3, UTP3, GLRX5, CDC42BPG, RAD51C, INVS, PAF1, TMEM135, CSNK2B, ANO3, DBF4, COBLL1, MINAR2, ATP1B2, EID1, ATP6V0D1, WASHC4, ATP5PF, WDR12, LEF1, SDHAF2, RAD18, COPS3, ZNF200, RAB12, CCNA2, CHST9, ANKRD40, HSPA4, MCEE, DSCAML1, B4GALT1, GADD45A, REG4, CENPP, TICRR, EIF3A, NT5DC1, NDUFA2, ITPRIPL1, ARHGAP11A, KPNA2, ZNF32, POPDC3, LCMT2, EXOC5, RALGPS2, ITGA9, CUX1, ELAVL2, NID2, RSAD1, FKBP10, STC1, ZNF362, SPTBN1, ING2, SLITRK6, UPP1, MALSU1, DYNC1I2, MIOS, MEGF10, GINS2, SLC25A25, PCDH12, FAM81A, CCNYL1, CNOT6, FAM219A, SSBP4, LSM12, OIT3, NBAS, SLC71A2, SLC39A8, LCLAT1, WFIKKN2, CLEC4G, PGGT1B, CWF19L2, CHN2, NENF, PSMD14, ATP5MC3, MMRN1, CACNG7, TMEM79, ALDOB, S100A13, PDP2, ATRNL1, PLCXD2, ABTB3, HAND2, ILK, BAG6, ERRFI1, UGP2, SLC29A1, SDCCAG8, TTC4, BACH2, AGTR2, AMIGO2, LAMC2, PDK4, CAGE1, TSPAN13, YIF1A, PLK4, TRAK2, FAM43B, RRM1, APEX2, PRRT4, STAG3, B3GNT6, GPR68, CCDC121, NIPAL1, TMED3, DCTN3, MAGT1, RSPH9, TTC13, F10, PTPN9, RABAC1, CALU, YME1L1, LOXL2, EIF3I, MTREX, COPS4, COQ9, FRMD5, H2AZ1, LHX8, PTPRM, MRPS18A, NLRP6, AFMID, VPS45, TMX1, CENPT, NUP98, NOL7, DCX, AP1S3, RND2, CFAP47, PLA2G2F, GPR180, SLC35C1, GOT2, DOHH, PLAT, ARF4, NDUFC1, YARS1, LRRC74B, MAN2A1, B3GNT2, RNF126, RAB6A, ATOX1, ARHGEF25, NPM3, SFXN2, CFAP36, PTRH2, AZIN1, CYP11A1, AMD1, FAM177A1, CADPS2, TFR2, RPL7, HAUS4, ZNF24, ARHGDIA, AKR1B1, PTPN20, CD200, TOGARAM2, ATP6V1G1, ADAMTS18, TBC1D20, TOP2A, DR1, PCYOX1L, DDX18, THEM4, PRDX1, NSD1, SLC1A4, CDO1, POLR2J, TMX2, ALAS1, SVEP1, STIP1, TGFBR2, GNG4, BEST1, GBX2, KANSL3, PSMD4, GABARAPL2, E2F2, TLR2, MCFD2, HIGD1A, LOXL3, SNRNP27, GLRB, MDH1, TLCD2, MC5R, PPP1R14A, HSD17B11, FDPS, RNF17, YWHAQ, RDH11, ARFGEF2, UBXN4, PIK3CB, ESM1, MT-CO2, IBTK, FITM2, WDR19, DCK, KLK12, SLC10A1, SCAMP2, RNF145, HNRNPH3, FOXR1, CAVIN3, SLC6A8, ENOX2, GATA5, ECT2, ETFB, FAM3C, UBE2K, TEX14, ZBTB32, PIP4K2B, NR5A2, MORF4L1, SMAD5, VMA21, LDHD, CIAPIN1, SLC5A3, FANCD2, MED11, MAP2K5, RNFT2, GDF3, B3GNT5, MRPL41, KCNIP1, MRPS14, RAN, EBNA1BP2, YIPF5, MCM4, POLR2D, SPTY2D1, RNF39, UBTD1, MRPL2, LHX4, SZRD1, IL1RAP, SOWAHB, SLC4A8, ACBD3, PCNX4, TMEM132A, MXRA8, PPM1F, DARS1, HSD17B7, HAUS6, SMC1B, ERH, FABP5, PMM2, ECT2L, ELP6, PARP1, PNRC2, COPB2, AKIP1, RPS8, TFPI, TEX261, SALL3, NHERF4, NDUFS5, RACGAP1, PCGF2, CP, LY6G5B, SALL4, TNFAIP6, SLC26A11, PLIN2, MRPS27, TDRD5, SNAI1, MCU, SLITRK5, BAG3, FDXR, SLIRP, PDCD11, ENY2, EPHX1, PDIA6, TMEM38B, PGM1, GRIN2C, BRIP1, UBQLN2, ESRP2, SDF2L1, LMAN2L, DAPP1, TGOLN2, PLK5, NDST4, LSM8, TMEM50A, LARP1B, RSPH1, HERC6, ANKIB1, EFHD2, TTYH3, SCARB2, USP49, RPP38, TMTC1, GABRA2, UBE2W, ATG14, HOXA11, TSG101, SKA3, ETF1, SENP3, RIN2, IGF2BP3, PAPSS1, NDUFB3, ZSWIM1, IDE, FANCI, PLEKHA5, NEU1, MYL6B, JARID2, ZNF407, GLIPR2, SLC7A7, DAB1, SLC25A15, AP1B1, MREG, COL11A1, KCTD2, MPC2, PSMB4, C1QTNF5, DCTPP1, CHAF1A, CDC14A, ZDHHC21, MID1IP1, ASPM, CFAP45, ZMYM2, ASF1A, PSMD9, TFPI2, TPM4, PCYT1B, CYTL1, FAM3A, PSMD13, ORC3, HMGN3, PPM1G, NCBP2, OGDH, ITFG1, RASGEF1C, TBKBP1, APMAP, LYN, E2F3, UBA5, LZTS1, CEP55, HSD3B1, ELOVL6
